Paper: PMC11043338
Gene lists read by software from the paper's tables and supplementary files (Rummagene). Names were converted to human gene symbols, whatever the organism studied; row order is not kept.

Column: 41523_2024_637_MOESM1_ESM.pdf-98-ESR1_signature
Genes (37): AGR2, FBP1, LRIG1, GFRA1, DNALI1, EVL, ESR1, BBS1, GATA3, FOXA1, MRTFB, TFF3, TFF1, ABAT, XK, PHGDH, FAM234B, LRBA, TBC1D9, NAT1, CYP2B6, DNAJC12, SCUBE2, ERBB4, SOD2, HHAT, BCL11A, MYB, CIRBP, VGLL1, CA12, MSN, XBP1, ANXA9, FAM171A1, SCCPDH, ZNF552

Column: 41523_2024_637_MOESM1_ESM.pdf-98-ERBB2_signature
Genes (37): PGAP3, ITGA3, UBE2C, ORMDL2, FJX1, CUEDC1, CENPA, CASC3, PSMD3, AURKA, HOXC11, CREG1, ANO10, HGD, KIF2C, ERBB2, SNX7, CEACAM5, CLCA2, BIRC5, CDC20, XK, ATP2C2, KCTD9, CYP2J2, CDK18, LASP1, KIF20A, ABCA12, EPN3, CCNB2, WIPF2, PHB1, GSDMB, PNMT, NR1D1, RAP1GAP

Column: 41523_2024_637_MOESM1_ESM.pdf-99-KRT16
Genes (42): LAD1, MAPRE2, SOX11, MAN2B2, FABP7, ELOVL5, IFT88, ELOVL2, TCEAL4, FUT8, IL6ST, TJP3, KIF13B, SSH3, MREG, GPD1L, BTG3, CEBPG, SLC16A6, RAB26, LDHB, TMEM9B, PRKX, KIAA0040, XK, RBMS1, PDZK1, SERPINA5, NME5, TCF7L1, GABRP, ROGDI, FOXC1, C3orf18, LMO4, NFIL3, INAVA, TESMIN, FAM13B, IRS1, HEXIM1, COX6C

Column: 41523_2024_637_MOESM1_ESM.pdf-100-CCNB1
Genes (43): CENPU, TPX2, CDC7, BLM, TYMS, STMN1, PIMREG, TRIP13, STIL, PKMYT1, SHCBP1, RRM2, LAPTM4B, EXO1, SFRP4, FMOD, XK, GNG12, NCAPH, KIF4A, SPAG5, GTSE1, TK1, NEK2, GINS2, MRGBP, TIMELESS, PIR, MCM10, CKS1B, RFC4, DDX39A, TNS2, SPARCL1, CDC6, FRY, MAD2L1, RNASEH2A, CKS2, MCM2, CDKN3, H2AX, CENPN

Column: 41523_2024_637_MOESM1_ESM.pdf-101-REEP5
Genes (42): AKR7A3, CLBA1, CYB5R1, RPH3AL, HSD17B4, SRD5A1, PTX3, LY6D, ABTB2, GALNT7, HDAC11, CHI3L1, SLC27A2, SLC6A14, APBB2, RBM38, OVOL2, TRIM2, CSTB, INPP5J, SFT2D2, UCK2, CHST2, GLI3, COA3, ICAM1, SOX10, RCAN1, ODC1, MARCO, SLC9A6, PIGT, CHAD, ZNF446, KCNK5, BMERB1, NEDD4L, MICALL1, SLC67A1, PROM1, USB1, RBKS

Column: 41523_2024_637_MOESM1_ESM.pdf-102-ADRM1
Genes (43): MCM3, LACTB2, ESRP1, DIRAS3, STARD13, CAV1, GNG11, FIRRM, GGH, DTYMK, EXOSC4, ANG, ARB2A, TMC5, IGF1, SLIT2, CYBRD1, LMNB2, CTDSP1, TMEM204, POLD1, NEIL3, NUP155, SLC2A1, PLSCR4, LPAR6, SNRPC, OGN, XPOT, ZNF706, LRRC17, TACO1, XK, SNX1, CKAP5, UCKL1, NUDT1, ITGBL1, PRIM1, LHFPL6, DOCK1, FCER1A, CNIH4

Column: 41523_2024_637_MOESM1_ESM.pdf-103-ZNF20
Genes (43): ABCA3, QDPR, ABCD3, ZIC1, AFTPH, DSC2, CALML5, ZNF263, PKP1, CAMLG, SIDT1, MCCC2, YBX3, MALL, C1orf21, CRYAB, PGR, CREB3L2, CREBL2, HEBP1, PEX12, SERPINB6, CERS4, SEPHS1, NMU, TBX3, S100A9, BCAS1, MISP, SLC5A6, MMP12, GSTM3, UQCRH, MRPS30, ABCF1, JOSD1, ZMYND10, SCPEP1, KIF16B, C21orf91, COASY, ASAH1, GLRB

Column: 41523_2024_637_MOESM1_ESM.pdf-104-HSF1
Genes (42): PER1, CCHCR1, SNRPD3, FRZB, DHTKD1, RRS1, LRRC59, AQP1, THYN1, TGIF2, XK, C1RL, FST, AK5, JHY, GLRX2, WLS, JMJD4, ZFHX4, TUBG1, SNRK, AUNIP, DUSP6, SEMA5A, HSD17B10, CDCA4, PELI2, LAS1L, TIMM10, SUV39H1, GAS6, WDR45B, FOS, HPRT1, COQ2, POLR2D, RBMS3, ESD, ZNF165, YTHDF1, CHMP1A, SLC26A3

Column: 41523_2024_637_MOESM1_ESM.pdf-105-STAC
Genes (43): PLA2G4A, TTYH1, CTSF, SPR, IGF2BP2, DNAAF1, ABCC8, GOLGA1, EEIG1, KLHL7, IRX5, PDCD4, NEK4, PIGQ, ABLIM3, SREBF1, ASTN2, RELB, PTPRT, OCEL1, CX3CL1, FAM114A2, COL9A3, TEX264, ABHD14A, FZD9, BACE2, PLAT, CD2BP2, PLAAT1, VLDLR, CACFD1, REPS2, NMB, SERPINA3, TRIM29, AGTR1, NOTCH1, PLA2G10, SEC14L2, GPM6B, CXCL1, UGT8

Column: 41523_2024_637_MOESM1_ESM.pdf-106-SPRY1
Genes (43): ATAD5, HNRNPA2B1, SORBS1, RUNX1T1, CSTF2, TGFBR3, WNT5A, NDUFS1, TTF2, XK, TRPM2, EMG1, DKK2, SS18L1, RUVBL1, FZD4, CHCHD2, F3, GALC, APLP1, LIMCH1, ERMAP, THBD, KIZ, RPS6KB2, MRPL58, NR2F2, VWA5A, AZIN1, EIF4A3, FCGBP, GINS3, TFPT, ARHGDIB, DLX2, AHSA1, SLC39A4, PLXDC1, TRIM24, STEAP1, ARHGAP11A, CDH5, TSEN34

Column: 41523_2024_637_MOESM1_ESM.pdf-107-HDAC2
Genes (43): PTPN13, KRT86, RAB11FIP1, TCN2, TRMT11, FABP5, E4F1, GDF15, CRABP1, MRPS27, ART3, DHCR24, HSPA2, NR2E3, ACOX2, NHERF1, KLK5, STEAP3, CCL20, COQ6, PLOD3, EMP2, ETNK2, PGBD5, TM4SF1, CXCL8, PIGV, EEF1A2, DZANK1, ADORA2B, KHDRBS3, HSPB1, KRT17, HIVEP2, DHRS2, CLGN, PRSS23, CBS, CCT4, OGFRL1, STUB1, LDLRAD4, IFT70A

Column: 41523_2024_637_MOESM1_ESM.pdf-108-ABCA6
Genes (39): DDX56, CACNA2D3, RCE1, SPRY2, GCAT, SUPV3L1, LETM1, TOMM34, RIPPLY3, BORCS6, RPP38, BCKDHB, ISOC2, SCAPER, TLR3, DST, HMBOX1, EEF1B2, S100P, STRAP, NKRF, SCNN1B, FADD, COIL, MYO9A, HOXB6, YBX2, VTCN1, GEM, ZNF250, KERA, INSIG1, EIF6, SF3B2, TPD52L1, THOP1, TMEM177, SOX17, GNAZ

Column: 41523_2024_637_MOESM1_ESM.pdf-109-CP
Genes (43): EGLN2, UBXN8, PRR13, HACD1, SERPINB5, AREG, NDUFAF1, MYLIP, GUCY1A1, TPSG1, EGR3, MFHAS1, CD24, SORD, MPHOSPH6, DCPS, ACTR3B, UCHL1, IDH2, ZNF281, XK, ADGRG6, TSPO, CITED1, CAMK2N1, LRP2, PEX7, TOB1, KLF5, DEFB1, CHI3L2, EXD2, CCNJ, SLC15A1, RPP25, C3orf52, TP53BP2, RYR1, GATA6, TOM1L1, CYP39A1, MST1, GALNT6

Column: 41523_2024_637_MOESM1_ESM.pdf-110-CCNB2
Genes (43): BLM, KIF2C, RRM2, TNS2, GNG12, TRIP13, CDKN3, RNASEH2A, CKS2, KIF4A, CKS1B, MCM10, FOXM1, TK1, CDC20, MRGBP, PIR, TPX2, SPAG5, PKMYT1, CENPU, XK, NCAPH, KIF20A, MAD2L1, DDX39A, CENPA, EXO1, TIMELESS, NEK2, GINS2, MCM2, PIMREG, CCNB1, SHCBP1, RFC4, STMN1, STIL, BIRC5, FRY, TYMS, CENPN, H2AX

Column: 41523_2024_637_MOESM1_ESM.pdf-111-FAM107A
Genes (42): CLIP4, CPB1, OVGP1, APH1B, ALCAM, SURF1, SRM, THOC5, KLK8, PRR15L, CAPN6, ADAMTS1, DCXR, GFOD1, GNAI1, BMAL2, HSD17B2, RPS6KA4, SLC22A4, AMIGO2, SERPINB8, HYOU1, TFRC, MIPEP, IL7, ATP9A, GRIA2, FDXR, PRAME, MPG, XK, CBFA2T3, UNG, APBB3, BIN1, RIC8B, RND3, RLN2, UEVLD, GP2, GLS2, SYNJ2BP

Column: 41523_2024_637_MOESM1_ESM.pdf-112-FMOD
Genes (43): EXOSC4, ITGBL1, OGN, XPOT, LAPTM4B, LRRC17, NUP155, XK, CYBRD1, NUDT1, CNIH4, CDC6, SLIT2, SLC2A1, SNRPC, LMNB2, ADRM1, PRIM1, SNX1, SFRP4, STARD13, GGH, DOCK1, FCER1A, CTDSP1, IGF1, PLSCR4, TGFB3, GNG11, FIRRM, SPARCL1, ARB2A, CKAP5, NEIL3, UCKL1, LPAR6, POLD1, LHFPL6, DIRAS3, MCM3, TMC5, DTYMK, GTSE1

Column: 41523_2024_637_MOESM1_ESM.pdf-113-GPRC5A
Genes (42): PCDH8, RAPGEF6, PAXIP1, GALNT3, ZMYND8, WFDC2, HIVEP1, ADIPOR2, SIX3, DNAJC1, CFB, CDK20, IFT38, S100A6, TUFT1, CFAP298, DKK1, GPR37, SNRNP25, TNNT1, MACROH2A2, S100A1, TMEM80, FOLR1, ADAMTS3, CIB1, IL12RB2, TTC12, KRT23, CACNG1, GSTZ1, KIAA0753, BEX1, RSAD1, SACS, NOS1AP, TUT4, RAMP1, GRAMD2B, MGMT, KCNJ3, PRKAA1

Column: 41523_2024_637_MOESM1_ESM.pdf-114-CAV1
Genes (42): SNRK, ZNF165, FRZB, AK5, HPRT1, JMJD4, THYN1, TACO1, AUNIP, SNRPD3, TMEM204, JHY, RRS1, SEMA5A, GAS6, DUSP6, CHMP1A, SUV39H1, LACTB2, COQ2, CCHCR1, ESRP1, OLFML3, POLR2D, HSF1, GLRX2, ESD, RBMS3, XK, AQP1, YTHDF1, LRRC59, FST, LAS1L, ANG, PER1, CDCA4, TUBG1, ZFHX4, SLC26A3, WDR45B, WLS

Column: 41523_2024_637_MOESM1_ESM.pdf-115-NCALD
Genes (43): ING2, MSX2, CDK5RAP3, CFAP45, CLIC3, PTPRZ1, GALNS, CXCL2, ZNF239, CNNM4, POLR2L, CTNND2, ACOX3, SOX12, PTGFR, CXADR, PVALB, PNPO, TNFRSF11A, AAR2, MKS1, DDC, GPR162, IER3, DUSP5, ID4, SLC9A1, NDUFAF3, SSBP2, ZNF226, ZNF217, MDFI, TPD52, RNF43, XK, NUBP1, CSTA, SPOP, UQCC1, NDE1, DIO1, C14orf93, F7

Column: 41523_2024_637_MOESM1_ESM.pdf-116-PELI2
Genes (43): F3, WNT5A, C1RL, TGFBR3, PLXDC1, RUNX1T1, ADGRA2, MRPL58, EIF4A3, NR2F2, TRPM2, FCGBP, THBD, RUVBL1, VWA5A, GALC, DLX2, TGIF2, TTF2, HSD17B10, XK, RPS6KB2, ATAD5, TIMM10, LIMCH1, CSTF2, CDH5, STEAP1, ERMAP, TSEN34, TFPT, GINS3, FZD4, FOS, HNRNPA2B1, SORBS1, SPRY1, KIZ, NDUFS1, ARHGAP11A, TRIM24, SS18L1, SLC39A4

Column: 41523_2024_637_MOESM1_ESM.pdf-117-SLC13A3
Genes (36): AURKA, NUCLEOLIN, CD68, WASF3, GRB7, HEMK2, BCL2, GSTM1, MARK1, PLS1, SLC38A1, MYBL2, ERBB2, WDR25, DYNC1LI2, B3GNT3, EPHX3, CTSV, SCUBE2, CIAO3, BCOR, ESR1, ADGRL2, IARS2, CCNB1, EPS15L1, PGR, BIRC5, XK, BAG1, SATB1, IRX4, MMP11, CD8B, SYT13, MATN4

Column: 41523_2024_637_MOESM1_ESM.pdf-118-EMG1
Genes (43): AHSA1, AZIN1, NKRF, TPD52L1, CHCHD2, INSIG1, KERA, SOX17, THOP1, SCAPER, VTCN1, APLP1, HOXB6, BCKDHB, XK, TMEM177, S100P, RCE1, CACNA2D3, EEF1B2, STRAP, SF3B2, EIF6, SUPV3L1, DKK2, MYO9A, HMBOX1, TLR3, GEM, RPP38, RIPPLY3, SPRY2, ZNF250, GCAT, ABCA6, DST, GNAZ, SCNN1B, BORCS6, COIL, ISOC2, DDX56, FADD

Column: 41523_2024_637_MOESM1_ESM.pdf-119-Unnamed_0
Genes (29): RFC4, SLC2A3, DIAPH3, MCM6, PITRM1, MTDH, GNAZ, EXT1, ADGRG6, UCHL5, NDC80, IGFBP5, SERF1A, GMPS, PLAAT1, CDC42BPA, DCK, ORC6, CMC2, MELK, XK, NUSAP1, MMP9, RAB6A, OXCT1, COL4A2, LPCAT1, FLT1, DTL

Column: 41523_2024_637_MOESM1_ESM.pdf-120-Unnamed_0
Genes (32): BIRC5, DDX39A, CCNB1, KIFC1, KIF11, RACGAP1, CDCA8, CENPA, KIF2C, ASPM, KIF20A, SPAG5, TPX2, CDC20, CDKN3, AURKA, KIF4A, CEP55, MCM2, MYBL2, TIMELESS, MCM10, FEN1, FOXM1, DLGAP5, PTTG1, ESPL1, MELK, NUDT1, KPNA2, CCNA2, DONSON

Column: 41523_2024_637_MOESM1_ESM.pdf-121-PALM2-AKAP2
Genes (29): CCN4, CXCL12, AP2B1, FGF18, CD1E, JAML, FYN, XK, TLR10, IGFBP4, CCL21, CCR4, PTGDR, STK32B, PRC1, CENPA, TMEM74B, GSTM3, HLA-DOB, BBC3, CD40LG, MS4A7, ESM1, ECI2, SCUBE2, IRF8, PTGER4, TGFB3, ALDH4A1

Column: 41523_2024_637_MOESM1_ESM.pdf-122-TRIP13
Genes (34): RRM2, OIP5, HMMR, NCAPH, TTK, SHMT2, CMC2, CENPI, TUBA1C, KIF2C, CENPU, UBE2S, TROAP, LMNB1, BUB1B, MCM4, AURKB, CCNB2, POLQ, BUB1, TUBA1B, MKI67, CENPE, H2AZ1, PLK1, GTSE1, BLM, GMPS, CCNE2, RAB5IF, FEN1, TMPO, CCNA2, ZWINT

Column: 41523_2024_637_MOESM1_ESM.pdf-123-Unnamed_0
Genes (31): CXCL11, XK, LYZ, CXCL9, CXCL10, CYTIP, HERC6, LAMP3, CCL8, LAG3, HERC5, MX1, RIGI, SP140, SPOCK2, CCL5, TFEC, ADAMDEC1, IDO1, IFI44L, UBD, TRIM22, MX2, NMI, RTP4, TAP1, IRF1, CD2, RSAD2, ISG15, IFIT3

Column: 41523_2024_637_MOESM1_ESM.pdf-123-Unnamed_2
Genes (5): HLA-F, C1QA, TNFRSF17, LY9, SPP1

Column: 41523_2024_637_MOESM1_ESM.pdf-124-Unnamed_1
Genes (32): STARD13, BIRC5, NDC80, KIF15, SLC7A5, HMGB3, CYBRD1, UBE2N, CDC25A, CENPN, MCM4, MPHOSPH8, ORMDL2, TPT1, DSCC1, RNASEH2A, CCT5, FRY, IFT88, ESPL1, JMJD6, MKI67, WDR19, BBS1, CX3CR1, TUBA1B, SESN1, LAMB2, KIF14, CDCA3, SIRT3, CDK2

Column: 41523_2024_637_MOESM1_ESM.pdf-125-IFI6
Genes (38): CD3G, IFI30, IGSF6, SECTM1, GPR183, DDAH2, ITGB2, CD69, LILRA4, HCLS1, CD48, STAT4, FASLG, IFIT5, P2RX5, SH2D1A, KLRK1, IRF8, PIM2, BIRC3, BTN3A2, ZC3HAV1, PLAC8, PLA2G7, APOC1, GPR171, BST2, PTPN7, IFITM1, ARHGAP15, GZMK, GPR18, FGL2, ETV7, LAPTM5, XK, PSME1, SNX10

Column: 41523_2024_637_MOESM1_ESM.pdf-126-Unnamed_0
Genes (42): RARRES2, POSTN, PLAU, LOXL1, COPZ2, NDN, LRRC17, FBN1, CTSK, SPARC, PDGFRB, SERPINF1, CALD1, COL3A1, MMP2, ADAM12, C1QTNF3, ASPN, AEBP1, TGFB3, C1R, COL6A1, ITGBL1, COL5A2, MFAP2, SFRP4, PDGFRL, SPON1, LRP1, COL1A2, COL6A3, FAP, ANGPTL2, SNAI2, PCOLCE, FBLN1, ECM2, VCAN, MMP11, HTRA1, CDH11, GAS1

Column: 41523_2024_637_MOESM1_ESM.pdf-127-Unnamed_0
Genes (22): LCP1, RAI2, ADM, CXCL14, ITGBL1, FRZB, FAXC, CD247, HOXA10, VGLL1, CD52, F2RL2, GIMAP5, ADRA2A, PLEK, CD8A, SLC40A1, PLAAT1, OGN, SPP1, CD48, RUNX3

Column: 41523_2024_637_MOESM1_ESM.pdf-127-KLRC3
Genes (15): IL18, CLEC4A, DNAL4, CD40LG, CCRL2, TRAF3, RFX5, REC8, ACP5, EFNA1, GLRX, VAV1, RAB8A, RASGRP1, ADA2

Column: 41523_2024_637_MOESM1_ESM.pdf-128-Unnamed_0
Genes (34): ATP6V1B2, MXRA8, BMP1, PDGFRB, THY1, OSMR, CAP1, COL6A1, MMP14, ADAM12, CTSA, FKBP14, FAP, SERPINH1, PDLIM7, COL3A1, DDR2, ANGPTL2, GREM1, PARVA, BICD2, OLFML2B, EPHB4, TRAM2, SNAI2, VDR, NBL1, MFAP2, TNFRSF12A, DBN1, EPB41L2, ISLR, TAGLN, COL5A2

Column: 41523_2024_637_MOESM1_ESM.pdf-128-DPYSL3
Genes (5): THBS2, MXRA8, DACT1, MMP14, OLFML2B

Column: 41523_2024_637_MOESM1_ESM.pdf-129-Unnamed_0
Genes (21): INSIG2, PYCR3, DDIT4, ANKZF1, BNIP3L, RPLP2, H4C1, ALDOA, PFKFB4, ISCA1, P4HA1, H1-2, RBX1, KPNB1, SEC61G, KDM3A, P4HA2, RPS28, DDT, ARLN, XK

Column: 41523_2024_637_MOESM1_ESM.pdf-129-Unnamed_1
Genes (13): CHKA, MEOX1, KLF13, LY86, LMO2, RPL36AL, MLYCD, CARD8, CD1C, ATF5, DNASE1L3, LEMD3, SEC61A1

Column: 41523_2024_637_MOESM1_ESM.pdf-130-Unnamed_0
Genes (8): ENO1, LDHA, PGAM1, SLC2A1, MRPS17, CDKN3, P4HA1, TPI1

Column: 41523_2024_637_MOESM1_ESM.pdf-130-NID1
Genes (30): BASP1, ZNF518A, RPL18, EPYC, DNASE1L1, PDGFB, BCL3, NOL8, ENC1, SDS, PPP1R15A, CADM1, TRIM33, MMP3, RPS27A, GPHRA, TPST2, PDLIM3, STAB1, OFD1, UBL5, TGFB2, MYO1B, MEF2A, CPNE1, JPH2, GLB1, ANKRD46, ULK1, ATP5IF1

Column: 41523_2024_637_MOESM1_ESM.pdf-131-ANKRD37
Genes (41): ANP32A, PSMD7, SSNA1, PPFIA4, H4C3, WSB1, H4C2, AIDA, ACAP1, NDRG1, PGK1, MXI1, RPS2, HINT1, FAM162A, RPS13, XK, MAP1LC3B, PSME3, CMSS1, PNRC1, PHPT1, RRP15, NDUFAF2, PRMT3, PTPRCAP, PFKFB3, RNASEH1, H2AC6, VEGFA, GPATCH4, TIMM23, MRPL19, H2AC4, MRPL3, CLK3, KCTD11, HCFC1R1, UTP20, PGAM1, EBNA1BP2

Column: 41523_2024_637_MOESM1_ESM.pdf-133-DDIT3
Genes (25): POFUT4, CHD1, PPP2R5B, KRTAP10-12, ATF4, WBP1, TAGAP, PGAM1, AK4, NDUFA1, RPL39, CCNG2, CEP83, GPI, TMEM88, MAP1LC3B2, HTR5A, PDK1, PNPT1, UBTF, MAD1L1, DIPK2A, KLHDC10, H3C2, TNFSF8
